Paper: PMC10669717
Gene lists read by software from the paper's tables and supplementary files (Rummagene). Names were converted to human gene symbols, whatever the organism studied; row order is not kept.

Column: biomedicines-11-02939.nxml--Gene
Caption: 2−ΔΔCT method. The primer sequences of specific genes in this study are listed in **Table 2**  The primer sequences (forward and reverse) specific to the genes to assess the expression of BDNF and its interconnecting proteins encoding genesAPPREVERSEGAPDHAP2M1ESR1BDNF
Genes (5): APP, BDNF, GAPDH, ESR1, AP2M1
